Paper: PMC4678207
Source: Rummagene, which extracts columns of genes from supplementary tables. Genes are given as human symbols even where the study used another organism, and not in the table's order.

Column: Table_1.DOCX-0-Gene
Caption: Click here for additional data file
Genes (8): USP18 ISG15 VCAM1 CXCL13 VAV1 IFI6 ICAM1 ACTB

Column: fimmu-06-00630.nxml--Gene
Caption: Genes CXCL1**3**  Real-time PCR analyses of selected genes in ileal mucosal tissues of suckling and weaned pigletsChemotaxis leukocyte chemotaxis pathwayVCAM1CXCL13Immune response/IFN alpha/beta signaling pathwayISG15ISG54IFI6USP18
Genes (6): VCAM1 IFI6 IFIT2 USP18 ISG15 CXCL13
